Paper: PMC7076637
Gene lists read by software from the paper's tables and supplementary files (Rummagene). Names were converted to human gene symbols, whatever the organism studied; row order is not kept.

Column: pharmaceutics-12-00175.nxml--Code
Caption: micellar formulations containing increasing concentrations of Kolliphor® EL at a fixed Smix 1:2 ratio (**Table 2**)  Solubility, droplet size, viscosity, and zetapotential for the mixed micellar formulationsF1F2F3F4F5F6F7F8F9
Genes (7): ATP5PF F3 F9 F7 F8 F2 F5
